Paper: PMC10705716
Source: Rummagene, which extracts columns of genes from supplementary tables. Genes are given as human symbols even where the study used another organism, and not in the table's order.

Column: cancers-15-05691.nxml--Primers
Caption: relative mRNA expression was determined using the ΔΔCt. Gene-specific primer sequences are listed in **Table 1**  Primers used for gene expression in this studyTMEM97 Primer 1TMEM97 Primer 2TMEM97 Primer 3NRIP1ABCA3GREB1ALOX12BESR1β-actin
Genes (5): ESR1 GREB1 ALOX12B ABCA3 NRIP1
